Paper: PMC8066169
Source: Rummagene, which extracts columns of genes from supplementary tables. Genes are given as human symbols even where the study used another organism, and not in the table's order.

Column: foods-10-00733.nxml--Gene_Names
Caption: proteins, microfilaments, microtubules, glycolysis, glycogen metabolism, energy metabolism, molecular chaperones, transport, and enzyme proteins (**Table 3**)  Representative differential proteins of pork the myofibrillar fraction between the pale, soft and exudative (PSE), and red, firm and non-exudative (RFN) meat, as identified by LC-MS/MSACTBCFL2NEBMAPRE2TNNT3CACNA1SPLN/DYNLL1PDLIM3SGCBWDR1GYS1AGLPKMENO2GAPDHCKMCOX7A1ATP2A2ADSS1EIF5AHSP90AA1HSPB1CDC37CCT7CCT3DUSP3PSMC2PRKAB2BLVRBPLCD4PRKAG3PIN1ESDUSP14CTSBUBA1CAMK2GPYGMAK1ATP5F1AGOT2PSMD2DARS1MYLK2VPS4AMAP2K6PPP3CAPPP1CBUSP5PPIAMBDAG1CA3
Genes (54): NEB CDC37 PPIA PDLIM3 PYGM CA3 TNNT3 PLCD4 PPP3CA GYS1 PRKAG3 ATP5F1A BLVRB CKM WDR1 HSPB1 PLN ACTB MYLK2 AK1 USP5 CTSB ESD PKM CCT7 PSMD2 MB AGL CAMK2G PSMC2 GAPDH DAG1 GOT2 ATP2A2 HSP90AA1 DUSP3 DARS1 USP14 PRKAB2 ENO2 PPP1CB EIF5A PIN1 CCT3 DYNLL1 UBA1 MAPRE2 ADSS1 MAP2K6 SGCB CFL2 COX7A1 CACNA1S VPS4A
